Paper: PMC9170821 (part 1 of 4)
Gene lists read by software from the paper's tables and supplementary files (Rummagene). Names were converted to human gene symbols, whatever the organism studied; row order is not kept.

Column: JCMM-26-3183-s001.xlsx-Oligo_DAPI_VaD_vs_NC-Supplementary_Table_5_List_of_cell_type-specific_genes_differentially_expressed_in_VaD_and_VaDadj_Related_to_figure_2
Caption: microglia; Macro, macrophage. All data are mean ± SEM. See also Figures S4 and **S5**  Tab S5  Click here for additional data file
Genes (335): CACYBP LGR4 MT-CO3 ARHGAP5 HSP90AB1 SMARCA2 SUGT1 MT3 CFAP161 ZNF365 CCT4 MCU PCBP1 DNAJA4 ATP11A PNISR ITGB3BP TCF25 PPFIA2 TTLL7 KDM5A CWF19L2 SLC38A2 ST13 L3MBTL4 EIF1 SORL1 STIP1 ZBTB16 NOP58 PLXDC2 SHROOM4 SLC7A5 PLOD3 IRF2BP2 ABCA6 MSMO1 SLC7A14 HP1BP3 PPP1R15A CLU HSPH1 CCT6A DDX5 SLAIN1 UBE2D3 HSPA4L ENO4 PRMT3 CAMK2D C9orf153 SOS1 PGK1 PRMT2 ZNF652 ADAMTS18 TECR SELENOW PI16 POLR2F RHOBTB3 PGAP1 EIF4G3 TRIM2 KIZ SH3BGR CCT3 FGFR1 NUFIP2 OSBPL1A LPGAT1 WSB1 CALN1 GSN ELAVL3 ABHD3 PTN H2AC6 NUCB1 PPP2CB GAB2 AHSA1 MKNK2 SVEP1 NAV2 DNAJB2 IRS2 HNRNPU HSPA6 NUDT9 CPOX TANC1 BAG3 ZNF708 OTUD7A FDFT1 PRR5L RRAGD SORBS1 YWHAG SQSTM1 NRXN3 P4HA1 ADAM19 BNIP3L UBC USPL1 UTP23 CPEB4 ENOX2 GLDN GULP1 TRA2B MT-CYB GPBP1 SESN3 PDZD2 PDS5B IL6ST PROX1 ZNF24 PMVK PIEZO2 AFMID GRID1 PLPP1 BOK ZFYVE16 HERC4 SPATS2L CNDP1 ARHGEF7 DYNLL1 TCP1 SARAF ZNF83 XPO1 ARRDC3 MT-ND4 PPID ZNF189 MT-CO2 CHORDC1 KATNIP CLK1 TP53TG5 HSPA1B CARS1 AHCTF1 RBFOX1 LRRC7 MT-ATP6 PTPRM LRIG1 ZFAND2A TBCD SIRT2 PRKX PPP2R2B OPALIN NDRG2 GIPC2 LRP4 UNC5C SNCA JUN MEIS2 JDP2 SLC22A15 ENOSF1 NAALADL2 KLRD1 DPH6 CCDC88A CCDC59 LDLR FXR1 C17orf67 CBR1 IL17RB CDKL1 COPA EFCAB7 LRP1B TRIM26 MXD1 UBB ATG4B SEM1 GYS1 NDRG1 KANSL1L MRPL18 DPYD DNAJA1 HNRNPA2B1 CAST PLOD1 CYP39A1 RALGDS FOS PRKD1 EEPD1 RAPGEF5 PDE4DIP OGA NAA16 ANP32A WHRN APOLD1 NHLRC3 LDB3 CUEDC1 TUBA1B CCT5 ANAPC16 QDPR SOD1 MT-ND2 MAPK10 NKAIN1 ANKRD12 FOXN2 SNAP23 SLC5A11 KCNMB4 CNTN2 NUDC SRRM2 TENT4B ABCA8 HSPA8 HMGB1 DYSF PSEN1 ZCCHC2 CIRBP STMN4 GLUL CERS6 CCDC7 PALM2AKAP2 MID1IP1 MORF4L2 HSPE1-MOB4 ANKUB1 B2M CTNNA3 MDGA2 UBE2B PHLPP1 MBP MBOAT2 TLE4 EIF5 TMEFF2 RALY ABHD17B ZNF281 HSPD1 MT-ND4L HIBCH C1GALT1 RELN CRYAB ABCA9 RPL37A MAP1A SCD5 CNTNAP4 SPATA22 CTNND2 TAOK3 SERPINH1 ZNF609 MAP2K4 PLEKHA7 NLGN4Y ADGRL3 HSPA1A PDE1A PLCG2 FTL PMP2 ITPK1 SLC6A1 HSPA4 PPM1K MT-ND3 HMGCS1 SGK1 PAPOLA SLIT2 PLPP4 HTATIP2 MTCH1 HSP90AA1 ELOVL5 SOX2 FKBP4 HSPB1 BCO2 YARS1 BIN1 KIF1A MAT2A HSPA9 RANGAP1 GRID2 DNAJB6 TMPRSS5 ITPRID2 CALM1 MOG SNX3 ZFAND5 LRRTM3 RORA P4HA2 PTGES3 TPT1 ZDHHC20 LANCL1 DNAJB1 MIB1 LPAR1 MRPS6 NKX6-2 ZKSCAN1 SIK3 RUVBL2 TET3 ATP2C1 MOBP MAPT

Column: JCMM-26-3183-s001.xlsx-Astro_DAPI_VaD_vs_NC-Gene
Caption: microglia; Macro, macrophage. All data are mean ± SEM. See also Figures S4 and **S5**  Tab S5  Click here for additional data file
Genes (1068): ARMH1 BID CCT4 PCSK5 LMNTD1 PHYHIPL EVL ACSBG1 GGCX DNAJA1 RPL13 SAMD4B CALM1 ITGB8 DNAI4 RGMA ATP9A PLOD1 HHIP RASSF4 NBDY ARHGEF12 SMOX HSPA4L NAIP MOBP FRYL NRXN1 SPAG1 ARHGAP10 PLCE1 RERG FGFR2 PTMS DCAF5 MBOAT7 DIO2 ELAPOR2 CAP2 ABR CNTN3 ZNF83 TLE3 PTCHD1 CAMSAP2 MKRN3 TMEM248 TPCN1 GRIA4 MBP ECM2 ANKFN1 SORBS1 MYH9 DPP6 PLOD2 RHOB PPP1R12B CEP350 SLC14A1 RNF169 SLC24A3 PAG1 MAGI1 SRPX2 ACSL3 ARHGEF3 PTPRS RBMS1 SGCD TMEM132C RPRD2 FNDC3B SLC3A2 ITPKC SMURF2 GPN1 CC2D2A NTRK2 GNAS COTL1 BTBD7 LHFPL6 BAG3 ADAMTS1 PPARD PEX5L KSR2 FAM124A PML CACNA1C TACC2 NUDT9 SLC35F1 XYLT1 PCDH7 C3 CNTNAP3 PTAR1 ADM CCDC14 GUCY1A1 B4GALNT4 GNAI1 ENPP2 FTH1 SLC43A2 SMARCA2 CARMIL1 UBASH3B PDE1C CRY1 KIF21A YBX3 CTNNA2 COL21A1 NQO1 PRNP FAIM2 FADS2 LAMA2 MRTFA TTLL7 PNPLA7 BCL6 SPRED1 SLCO1A2 SIDT1 NFKB2 PACS1 CYRIA SDC2 SLC5A11 CADM1 IL1R1 CNTNAP4 USP54 FA2H CA13 RAP1B GALNT9 GABRG1 MAGI2 LAMA4 TECR CAMK2D JUNB LDHB TIMP3 KCNH8 VCAN CA8 SH3D19 RALGAPA2 ID3 PLA2G4C LPAR4 DCAKD EPB41L2 ZNF106 ZSCAN5A EFNA5 RSAD2 GALNT18 ZDHHC15 RDX CXCL14 MT-ND4 MFAP3L PTN ARRB1 ANKUB1 SLC16A9 NKRF ID1 SSPN TMTC2 NUFIP2 DAAM2 WTAP KCND3 HSPB1 CD109 STIP1 SULF1 STK39 PTPRZ1 DNAJB6 LRRC1 BNC2 MCC SREBF2 GADD45B ST3GAL1 ALDH1A1 ANO4 PPP2R1B NFIX MAST4 SLC13A3 CLK1 BRWD1 CNN3 GYS1 HMGCLL1 GPC5 MGLL ADAMTS17 SPRED2 CTNNA3 TENM2 MAPRE2 SLC6A11 ZNF609 DCLK1 ZHX3 UBE2B ELOVL5 RGS9 ARHGAP22 PEBP4 SLAIN1 PAMR1 UBE2D3 JAKMIP2 ITPKB WSB1 ATP8B1 PHACTR1 KLHL4 AKAP13 NAA11 LMO3 ARHGAP35 APOE TIPARP DST GPR75-ASB3 PRKACB SAMTOR ARHGEF6 ANGPT1 SLC1A3 CACNB2 CLDND1 TMEM63A MIDN NR4A3 OSBPL3 CD38 MSI2 TTN NUDC MAML3 SNAP23 RAB6B GSN SLC24A4 ATP13A4 RCOR3 SNCA PCDH15 DPP10 ITPR2 MT3 DDX60 DMD TAF15 SARAF TPT1 F3 IFI44 HIVEP2 DNAJC6 GALNT15 SGMS1 TMEM232 P4HA1 SOX5 NRCAM TMBIM1 RANGAP1 H3-3B TMEFF2 LGI1 FAM13C CDC14A PTPRD ZC3H12C GNAO1 NCAM1 KIAA1958 FAM171A1 CLU GLG1 AP1S2 PLXDC2 MAN1C1 GNAL GALNT2 ASAP3 KIRREL3 BCO1 ATP2B4 HCN1 CNTN1 ROR1 NFASC UBB HK2 SYBU B3GALT5 JAZF1 SYNE1 IL6ST TXNIP L3MBTL4 PKD1 POLR3H COX5B SETD5 PITPNC1 SIPA1L3 HMGB1 PNPLA8 LYN FKBP4 EMP1 MIB1 MAOB SHROOM4 EDIL3 RNF43 NEDD4L SPRED3 HPSE2 FOS MAGI3 SDS NUCB1 SLC39A14 TP53BP2 FTL ROBO2 MERTK YWHAG NEK6 NEK11 TTYH3 OSBPL11 TMEM144 STON2 APC CCDC85A CTNNB1 SYTL4 NCEH1 KLHL25 KCNN3 KREMEN1 MX1 ADAMTS9 SPATA6 SERPINE2 TRIM26 NFATC3 CASK ZNF536 APTX ALDH7A1 ELL2 TAPT1 BACE2 CRACD TLN2 FAT1 PRKD1 BCKDHB SERF2 TANC1 OPHN1 IQCM RUVBL2 MAP4K4 PRDX1 IFT43 PRKCA DSCAM PARVB MAPK1IP1L PLEKHH1 UBQLN1 STXBP5L KAZN MTHFD2L HSPE1-MOB4 ETV1 CSMD3 PHLPP1 MAN1A1 HSPA1B LDB3 ARID5B EFR3A CACNA2D3 KIAA1217 SORCS3 HES1 ABCC9 CP CEP78 DPYD FREM1 ABCD4 FLOT2 SUMF1 PRR16 ACSS1 PAPPA GRIA2 TTC21A CEMIP2 DOCK7 ABHD3 MT-CO3 LETM1 JAM2 DOCK4 PMVK SLCO3A1 USH1C MT-ND3 LRRC9 PPP1R21 AFF4 THSD4 HNRNPU RBFOX2 DNM3 PGCKA1 CABLES1 ZNF516 IQCJ-SCHIP1 FTCDNL1 SLC26A3 RTN1 LIMCH1 TRIM66 ZMAT1 SASH1 ARHGEF4 PLCB4 SIPA1L1 CHORDC1 TRIO VGLL4 DAPK1 PTPN9 RGMB PDZRN3 HGF EIF3E GNAQ AHSA1 RNF38 SLC44A3 LRP6 BICRAL ARHGAP12 SDK2 CALN1 EGLN3 ETV6 COG5 SMAD3 CDK19 TET1 PRICKLE2 NLGN4X SQSTM1 GEMIN8 PLP1 RASGEF1A CLIC4 LRRIQ1 DRC11 RND1 SLC39A11 SIPA1L2 NAMPT PPDPF NRP2 RAP1GDS1 EGF TCF25 TECPR2 ST13 RALGDS ZNF248 TCF7L2 MPHOSPH9 KIAA1328 IRAK2 WHRN BANP KCNN2 FAM107B ATXN7L1 AEBP1 ZNF292 KCNQ3 PLLP VCL ARRDC4 SYNDIG1 CCT5 RPS11 COLEC12 SERPINI2 NOL4 FBXL14 RELB STPG2 MGAT5 PLSCR1 ENO4 MAP2 CHST11 IL6R PIR PDE1A DIPK1A SPATS2L LIMS1 HELB LARP4 ADHFE1 IQCK ATP2C1 NUPR1 DNAJC1 LMO2 GALNT3 PSAT1 JDP2 WNK2 RANBP9 DNAJB1 ADGRG1 EIF5 ZFP36L1 KIF27 HIP1 SLC44A1 PHYHD1 RASL12 SELENOW PSD2 C10orf90 UTY LIFR GRAMD2B CYP4F12 MXD1 SUGT1 DUSP16 SPON1 FRMPD2 GATAD2A ANK2 GLI2 HSPA9 DNAJC7 IARS1 WDR27 APLNR SNED1 SNX30 MARK3 OSGIN2 FRMD4A ADGRL3 HSP90AA1 GOLGA8B GALNT16 ME1 C8orf34 AK5 ASPA UPP2 PPP1R16B CDC7 LRP2 ARID5A SMIM8 RAB39A TOB1 CPNE8 SERHL2 FKBP5 RFX7 ZHX2 CCNL1 TMTC1 HS6ST3 CNTNAP3B AP2A2 EFEMP1 LGALS1 VEGFA HSPA1A MKNK2 HSPH1 CFAP43 EVC2 FRMD4B KLHL32 NPL DYSF CLYBL GLUL USPL1 TIMP2 LRIG1 SCML1 GYG2 RNF13 SNX7 MORF4L2 EPS8 HIKESHI CD63 PHF21B RERGL CFAP54 ELMO1 XPO1 PTPRK IFITM3 ANTXR1 ATP5F1B NUP98 GLDN VASN ANO5 LANCL1 WWC1 GPBP1 NTNG1 HSPA4 ZNRF3 ITGB4 FLNB WDR11 UGP2 ABI3BP PALM2AKAP2 NKAIN3 ACVR1 CCDC30 SESN2 CDH20 SPATA6L SEL1L3 CNKSR2 PALLD SALL3 HYDIN SH3RF3 KALRN UTRN PLCXD3 KCNIP1 TCP1 GPM6B SMAD1 MRPS6 DNAJA4 MAPKAPK2 PLCL1 NALCN SNX29 GATAD1 NWD1 GINS3 OGA IFRD1 C1orf198 BCAS1 SLC8A3 UGT8 WDR1 CYFIP2 NFIL3 CDH11 PHACTR3 KIAA0825 OSBPL1A AGFG2 AKAP9 POLR2F SPESP1 NKAIN2 GEM ANKRD28 TRAF3 SDCCAG8 LRRTM3 ST18 PCNX2 NECAB1 NPC1 KCNAB1 ZFYVE28 KCTD1 C12orf76 RETREG1 PFKFB2 ZC2HC1A SEZ6L TOP1 RGS20 SAMD4A HUNK PDE5A PDZRN4 SNX3 MSN ZFAND2A AHCYL1 STK40 KIF1A RNF122 CTNND2 NAPEPLD IL1RAPL1 HLA-E ID2 NTN1 CACHD1 AARS1 TPD52L1 SPPL2A HSP90AB1 HACD2 DDX5 TEX2 KCNMB4 MACF1 TET3 PDE4D TF LPGAT1 RYK SSH2 MCU CRYAB MIDEAS TPD52 ATG4C C2orf72 SCP2 ZEB2 YARS1 DPYSL3 KIF6 DOCK10 ICAM1 ASNS MAFF ARHGAP6 APC2 FABP5 RPLP1 MT-ATP6 YY1AP1 HSD17B7 ACACB CPEB4 ANLN SORCS2 NR4A1 DAB2IP TTLL11 CERCAM FAT3 LDLR PCSK6 HIF3A PDE8A PIK3CB RRAD SLC25A37 MRPL18 DDIT4 UCHL1 SMYD3 TSHZ2 ATP1B2 HRH1 SLC8A1 PPFIA2 PROS1 SOS1 RAB31 ANK3 IL7 COL27A1 PTPA IFI44L DEPTOR MCL1 CDKN1A SPRING1 ATF3 SH3BGR GPC6 SMOC1 EPAS1 MBNL2 MT-CO2 SLC24A2 HSPA8 CCT3 RAB3GAP2 SOX2 PRAG1 USP22 CMIP ARHGEF11 SKIC8 BACH2 CAPS2 ATP6V0A1 INPP5A UBAP1 PRUNE2 GPCPD1 CDH23 ELN PPP1R15A HSPD1 SMIM20 DPH6 NTRK3 MRPL41 EPHX1 OSBPL6 ADCY1 COL4A5 TRAF3IP2 SHTN1 PAN3 TRPM3 LRRC37A3 COXFA4 TMEM123 CPE REPS2 LARGE1 FXR1 ADCY8 SAT1 PTGES3 TSPAN6 TPM4 ANKIB1 CABCOCO1 SOCS3 ST6GAL2 SESN3 TSHZ1 IL3RA TENT4B CARS1 WWTR1 FBN1 ETNPPL RHEB XKR6 SFMBT2 PRKD2 EMID1 ARHGAP24 SIK2 CCDC7 SLC22A15 ASRGL1 XPOT SRPX UQCR10 MGAT4C PRDM16 HOPX CST3 MT-CYB NRXN3 YTHDF1 PSD3 NDRG1 SOD1 ITGAV SPOCK3 HS3ST5 KLHDC1 ABTB2 HIBCH ANGPTL4 STUM MT-ND1 PPP2CB BMPR2 NRP1 MT-ND2 PLOD3 UBC MFHAS1 HERC6 ENTPD1 MYRIP IFT88 PLEKHG4B SHROOM3 LRRC3B CAMK2G RNF19A TCAF2 PKP4 SLC25A33 ITSN1 DGKG GABRA2 MAG IL17RB TARS1 FAM20C AHNAK CPAMD8 POR ARMC2 PDK4 NRBP2 ROCK1 MAP7 TNRC18 SLC9C2 ALDH1L1 SLC7A11 BMPR1B DNAI7 KAT2B MYO1D ANO6 COPS9 ST6GALNAC3 TRIM2 PMP2 MOG ADAMTSL3 DOCK5 FOXN2 PLEKHA5 SREBF1 EPC1 HSPA6 CFAP44 OLFM2 BRD4 MMP16 PTPN20 NAV1 NOP58 MOB3B WDR49 VRK2 FASN FGFR1 BCAS2 LIPA RELL1 DTNA SLC25A25 ASPNAT BCL2L14 GPR155 CRIM1 GRID2 PRR5L CFAP96 GFAP MAT2A ASXL2 ADAM9 SERPINH1 AQP1 EIF1 LRP1 SCARA3 ATP11A CRY2 KCND2 NEGR1 RGS16 ABCC4 MSRA BAALC CCND2 FGF2 CDC42SE2 GRIN2C IGFBP5 TNC COPA LSAMP ITGA2 PLCG2 IQCH UBE2H NFATC2 ID4 CFAP70 STAT3 RAPGEF5 GFPT2 TCF7L1 KIT ITPR1 SLC7A5 SLC20A2 CACYBP AGBL4 PKNOX2 CHI3L1 SH3RF1 ASAP1 SH3GL3 EVI5 PRLR SGK1 RGL1 PREX2 TUBB2B TPST1 SLC1A2 WARS1 CHST9 MTCH1 GJA1 EGR1 NFAT5 NOCT FOSL2 TMEM132A ARHGAP29 GNA14 CCDC6 NAALADL2 ZKSCAN1 DSCAML1 ACTN1 GPHRB ABHD2 PAPOLA DNAJB2 DYNC1I1 AKAP12 INPP5F BAIAP2

Column: JCMM-26-3183-s001.xlsx-OPC_DAPI_VaD_vs_NC-Gene
Caption: microglia; Macro, macrophage. All data are mean ± SEM. See also Figures S4 and **S5**  Tab S5  Click here for additional data file
Genes (504): ZNF83 TMEM63A SH3TC2 F3 BCAN TRIO PLPP4 ST13 ST18 NECAB1 LIMCH1 LIPA HSPD1 CDK18 SUMF1 JAM3 TET1 CADM2 YBX3 HS3ST5 LANCL1 ADAM23 HSPA1B SLC7A5 CDH19 SLC22A15 CACHD1 SLC24A2 TPM1 FKBP4 DNAJB2 UBR2 SNX29 GADD45B BAG3 CALN1 SAMTOR TECPR2 APOD SPTLC2 HIBCH APTX UBC PRMT3 STIP1 TF NDE1 PLAAT3 MTCH1 SESN3 LMTK1 CLK1 SCD5 HIVEP2 ELMOD1 PCMTD2 LAMA2 RFX4 GALNT3 CSMD2 PLEKHA6 UBE2B MAP2 GPR155 MT-ND2 KDM7A ATP2C1 CERS6 PXK ERBIN SGIP1 RPL37A XYLT1 IQCJ-SCHIP1 ANO6 UCHL1 PHACTR3 JARID2 EFHD1 PLCL1 PDE4DIP SPATS2L NKAIN2 CPNE8 DNAJB6 KANSL1 TNFSF13B MEIS2 GRM3 MT-CO2 PTGES3 CNTN2 FOXN2 MAPT FAM20C FXR1 P4HA1 PROX1 ZNF516 GOLIM4 DNAJA1 HSP90AB1 CDH11 NFAT5 ITPKC RPLP1 HSPH1 S100B MAGI3 CYFIP2 DGKB DNAJB1 PCDH11Y KIAA0040 MARK3 CCT4 MAP3K1 WHRN HSPA4 CPM GPNMB ST6GALNAC3 SAMD4A KIAA1328 GPHRB IFI6 TMTC2 MPDZ PLD1 RAB3GAP2 ACYP2 ABCA8 ARHGAP23 ITGA2 MOG PDZD2 DIP2C DPH6 ENPP2 NUCB1 PPM1H PARP14 FNDC3B ME2 SH3BGR MT-CO3 NUDC ETV6 RASGRP3 PRICKLE2 ELOVL5 PGAP1 MAL PDE1A TTLL7 ADCY8 PSEN1 SMARCA1 CRY1 UTY CD82 NEU4 HSPA9 RAB39A SCN1A MBP KAT2A AFAP1L2 ARID5A HLA-B AHSA1 ZNF652 ASPA CLU DNAJA4 RASGRF2 ACTN2 MYO7A PIEZO2 MT3 PEX5L B3GAT2 SH3RF3 C12orf76 GRM7 CIT SPATA6 ATG4C LYST FGFR2 CLMN ERMN NLK MIB1 GNAS LRRN1 HLA-A CNTNAP4 KIZ RNF220 AFAP1 RPS6KA3 EPS15 EHBP1 WDR20 EGR1 SNX3 TNC LRP2 MT-ATP6 OSBPL1A MGST1 SLC44A1 ABI1 ARID5B RHOBTB3 MATN2 TOP1 SLC5A11 HERC6 RYR2 COL4A5 CPEB4 NCOR2 MORF4L2 ASAP3 OPA1 TCP1 HUNK TMEM144 SULF2 NAMPT STAT5B GPBP1 ST3GAL6 TPT1 DAAM2 PLEKHH2 HHIP CAMK2D SYNJ2 LRRC1 TPST1 HSPE1-MOB4 MAP7 MROH9 BMERB1 MAP2K4 ARHGEF26 SHTN1 LPAR1 AGTPBP1 KCND2 EPS8 CCDC59 AMZ1 SYN3 HLA-C DPYD SNTG1 PKP4 KCNMB4 IQGAP1 NLGN4Y ANLN CAMK2G CWF19L2 PRKD1 MT-ND4 CARNS1 CAST TANC1 MT-CYB RPL13 UHRF2 SUN2 DEPTOR PFKFB3 PAPOLA RAB3IP ARHGAP24 LPGAT1 SPP1 SGCZ NCOA7 DPYSL5 CPEB2 CDC42SE2 SLCO1A2 GALR1 KIRREL3 PLEKHG4B CPQ SDK2 APLP1 MT-ND3 YARS1 SORCS1 SRCIN1 SOD1 ABHD3 MKRN3 ZNF536 SEMA5A CLDND1 CDKL1 PLEKHA5 MT-ND5 AK5 KAT2B POLR2F GLDC GNAI1 GNG12 HNRNPA2B1 ABHD17B CAP2 NMNAT3 PLP1 GAB2 NOP58 ETV5 C3orf70 KLHL4 CCT3 LRIG1 CARS1 ABCA2 MVB12B SNAP23 RANGAP1 TNIK MYO1D TRIM26 FOLH1 MYT1 MYO1E KALRN MTCL2 STARD13 PARD3 MOBP GPC5 MYO16 HSPA4L PLAT RXRA SIPA1L2 PLPP1 SORBS1 INPP5F SOS1 SERPINH1 IFI44 SELENOP PRRX1 ENOX2 CCDC85A ZNF609 TIAM1 FAM107B GNA14 NUDT9 RAPGEF5 SMARCA2 ZNF804A FRMD5 SFMBT2 ELMO1 CRYAB RDH10 THRB SLC39A11 MKNK2 WSCD1 FHIT PLOD1 EPB41L4B PMP2 DYSF STAT3 KCNQ2 FOS PBX3 TMEFF2 SLC2A13 SGCD B2M TRIM2 LDB3 SHANK2 KIAA0930 MX1 VRK2 PLPPR5 ITPR2 MT-ND4L MID1 ZFYVE28 MRPS6 HSP90AA1 CRACDL URI1 SYNDIG1 GPR37 PLCG2 RDX ARHGEF3 SLC25A37 PKNOX2 PHLPP1 NRG3 FRYL CACYBP DAAM1 TMEM132C GLDN HNRNPU HSPA6 PLOD3 MYRF PTPRE GAP43 CERCAM KLHL2 GRAMD1B PCGF5 CC2D1A HSPA8 MCU CMTM8 BICRAL GPM6B SUGT1 SLC1A3 MACF1 CHORDC1 CRISPLD2 FAM124A SLC35F5 ITGA8 NAA16 EPN2 SH3GL3 UBASH3B FRMD4B BEST3 ATP2B4 IL6ST OOEP ZEB2 ANKUB1 ADAMTS6 HIP1 ELAPOR2 WLS GSN PLCB4 MFAP3L IL6R HMGB1 PITPNC1 CACNA1D ADIPOR2 PIGC SCD LHFPL2 SNX22 TBC1D12 KANSL1L IL17RB SH3KBP1 USP54 UBB PPP2CB KLHL25 IL1RAP MAG TLL1 CNTN1 CTNNA3 TENT4B PALM2AKAP2 CD22 OTUD7A SPRY4 FGF1 HSPA1A BCL6 HSPB1 OSBPL3 GALNT2 UBE2D3 SLCO3A1 JUN MFSD6 ZFP36L2 KIF6 BACE2 CLIC4 SEL1L3 LMO2 UBE2H XPO1

Column: JCMM-26-3183-s001.xlsx-Neu_DAPI_VaD_vs_NC-Gene
Caption: microglia; Macro, macrophage. All data are mean ± SEM. See also Figures S4 and **S5**  Tab S5  Click here for additional data file
Genes (39): COL4A5 TTYH2 PCSK6 SOX10 VRK2 RNF220 DDX3Y DOCK5 S100B SOX8 AMH ENPP2 TMEM63A MOBP PLP1 ST18 PLCG2 ABCA8 MOG LRP2 SLCO1A2 C18orf54 ZCCHC24 SHROOM4 C10orf90 DAAM2 UTY UGT8 SGK3 USP9Y NLGN4Y CERCAM CTNNA3 TMEM144 KCNH8 AQP1 TF GRM3 PLAAT4

Column: JCMM-26-3183-s001.xlsx-Mur_DAPI_VaD_vs_NC-Gene
Caption: microglia; Macro, macrophage. All data are mean ± SEM. See also Figures S4 and **S5**  Tab S5  Click here for additional data file
Genes (5): HSPD1 UTY DNAJB1 HSPH1 CHORDC1

Column: JCMM-26-3183-s001.xlsx-Oligo_DAPI_VaDadj_vs_NC-Gene
Caption: microglia; Macro, macrophage. All data are mean ± SEM. See also Figures S4 and **S5**  Tab S5  Click here for additional data file
Genes (377): DNAJA4 SMARCA2 HSPA1B FGFR1 DNAJB1 UNC5C NDRG1 YPEL3 MAPK10 CCT5 EEIG1 REEP1 EFCAB7 OSBPL1A DNAJC1 ANAPC16 UBE2D3 BIN1 ITPRID2 MAP1A BCL6 NKAIN1 MT-CO3 SVEP1 HSP90AA1 LRP4 SVIP LPAR1 EXOC6B MFGE8 GREB1L XXYLT1 H2AC6 MID1IP1 CWF19L2 COPA DNAJB2 CCT4 NECAB1 MT-CYB SIPA1L1 EIF1 MIB1 CPOX MOBP EVI5 LPGAT1 EEF2 ZNF83 NOP58 MAPT KIF1A IRS2 PTGES3 ZNF24 C1GALT1 IDI1 DEPTOR LAMA2 ENOSF1 PI16 MORF4L2 SLC6A1 HEY2 CALM1 PLEKHH1 ADARB2 RPL37A MXD1 SQSTM1 DPYD PDE4B GRID1 ZNF609 PALM2AKAP2 FTCDNL1 PCBP1 CALN1 PLCG2 KLRD1 SLIT2 SIRT2 PLPP1 SPATS2L PPP2R2B GPBP1 NRXN3 BOK SRSF5 RPLP1 SLC38A2 CKB AUTS2 ELAVL3 MAT2A IRF2BP2 GRID2 GRAMD2B TRAPPC9 PDE4D HMGCS1 TUBB4A RALGDS ZBTB16 CTNND2 TRIM2 AHSA1 EIF4G3 PMVK HSPA4L KATNIP DPH6 XPO1 LUC7L3 RALY ZFYVE16 AMER2 KAZN MBOAT2 LGR4 SELENOW HTATIP2 TECR OPALIN HECW2 SOD1 MT-ATP6 TMEFF2 PMP2 PDE4DIP SARAF HSPB1 SNX3 GRIA3 HS3ST5 TMEM135 ZFAND5 RPL8 PHACTR4 PRR5L ENO4 RPL13 FKBP4 APOD UBB DOCK3 PLOD3 MT-CO2 ATP1B1 TBCD HSP90AB1 SLAIN1 DPP10 DYNLL1 MORF4L1 SQLE RPL11 POLR2F COL4A5 TRA2B ADGRL3 EIF4A2 CIRBP SLC22A17 TUBA1B CCDC59 GATAD1 RPL18 PRMT2 SRRM2 PRDX1 AK5 CAST SUGT1 PTPN13 PARD3B ARRDC3 PRKD1 ARID5B RBFOX1 CNDP1 LDLR AGPAT4 MT-ND2 FAM171B CRYAB DISC1 MT-ND4 FAM13C KCNIP4 TP53TG5 HSPH1 FTL ATF3 NAALADL2 NLGN4Y TLE4 ZNF281 LDB3 MT3 TRIM26 UBC SIK3 NUDC FOS PPM1K EEF1A1 PLXDC2 CREBRF APLP2 FDPS NKX6-2 ABHD3 LANCL1 QDPR PPFIA2 RANGAP1 KCNAB1 PRKX MRPS6 SPATA22 ASTN2 SNAP23 TENT4B ADAM19 HSPA9 TPT1 PPM1H CDKN1C DNAJA1 NUFIP2 MAP2K4 SLC7A14 SOX10 C9orf153 RPS2 ZCCHC2 CERCAM ITGB3BP HSPA1A PPID SPATA6 EIF5 HNRNPA2B1 HSPD1 HIBCH CHORDC1 HSPA6 L3MBTL4 ATP11A ABCA9 MT-ND1 DDX5 SERF2 GLDN SHROOM4 HSPA4 STMN4 ELOVL5 TMPRSS5 PLA2G4C PTN CNTN2 MRPL18 SLC13A3 MEIS2 STIP1 ABHD17B PNISR JUND ATF4 PPP2CB GIPC2 RORA SELENOP CARS1 RPS15 MTCH1 NAA16 NDUFS2 NDRG2 PTPRM PEBP1 HMGB1 LRP1B WHRN HSPE1-MOB4 UBE2B MSMO1 PAPOLA HNRNPDL CLK1 CNTNAP2 ATG4B LRRTM3 FDFT1 UTP23 SKIC8 ABCA2 GTF2H2C SOS1 SLC22A15 CLU MT-ND4L CCDC7 RAPGEF5 ZKSCAN1 PSEN1 SLC27A6 MKNK2 PTMA SLC25A48 ACTB SCD5 RAD51B MT-ND3 FXR1 CNTNAP4 TMSB4X DLC1 ENOX2 HNRNPU HAPLN2 RPL32 LSAMP ST13 DNAJB6 MIDN SERINC5 RHOBTB3 DDIT4 GLUL OTUD7A PDS5B SEMA4B NAV2 ATP2C1 CCT3 P4HA1 GAREM1 CTNNA3 P4HA2 CBR1 CAMK2N1 SORBS1 CDKL1 ZNF189 RELN HSPA8 PDZD2 TCP1 BAG3 SNCA SUN2 FTH1 PREX1 ELAPOR2 CACYBP CUEDC1 SORL1 STAT3 BNIP3L IL17RB ANK3 KANSL1L RRAGD RPL19 NUDT9 TAF7 JUN APOLD1 ABCA6 ANKUB1 SPP1 CAMK2D APLP1 TTLL7

Column: JCMM-26-3183-s001.xlsx-Astro_DAPI_VaDadj_vs_NC-Gene
Caption: microglia; Macro, macrophage. All data are mean ± SEM. See also Figures S4 and **S5**  Tab S5  Click here for additional data file
Genes (771): SUMF1 CEP78 LRRC1 DNAJB1 KIAA1328 SYNE1 CMIP CCT5 ELOVL5 EFEMP1 TANC1 MXD1 SPOCK3 PLCL1 PSEN1 ARHGEF3 ACTN1 ANKIB1 DCDC1 HSPB8 MIB1 CADM1 ERBIN CNTNAP2 TMEFF2 PCDH15 NRP2 PPP1CB LYST MBNL2 TLE3 COTL1 RIPOR3 DPP10 KTN1 RHOQ ZNF280D SMIM8 GABRG1 PLOD3 JAKMIP2 FAM171A1 PPP1R9A MEIS1 CERCAM HPSE2 DCAF5 ZNF24 CEP350 ATRNL1 ST13 HNRNPA2B1 STUM ATP5F1B INTU MYO1D ACTB GSTCD BCKDHB CFAP100 NAA16 CST3 CNTN3 CWF19L2 MT1M MCU HMGB1 KLHL21 IRF2BP2 SH3RF3 IFI44L FRYL DSCAML1 MAFF TMEM165 ZFP36L2 GINS3 ABHD3 INPP5A ADGRL3 FOS SLCO1A2 ANO4 FOSL2 PMVK LRRTM3 TXNRD1 WSB1 AP2A2 CCDC14 AKAP12 PAMR1 TENT4B UBC MAP4K4 MYOF AKAP10 FKBP5 NFIL3 IL6ST RUVBL2 RNF19A HNRNPU AQP1 CCT4 STOM TLE4 APTX CFAP47 UBE2B GALNT15 IFI44 POLR2F APP DOCK5 UGT8 CATSPERE XYLT1 PRR5L CSRNP3 LINGO1 MRPL18 MAPK1IP1L GLI2 HSPE1 CSMD3 HSPA4L CAP2 KCND2 SIDT1 LANCL1 TOP1 RFX2 EIF5 EMP1 MOBP ID2 NUPR1 SEZ6L UBQLN1 ATXN7L1 HES1 TMEM243 ADHFE1 ACACB PLEKHH1 WHRN LARP4 CSGALNACT1 LHFPL6 LPAR4 CLK1 ECE1 LATS2 TRIM26 FRMD4B EDIL3 LIFR PRICKLE2 KCNMB4 TARS1 LAMA2 PEBP4 OAT ZBTB16 RGS16 ARFGEF3 ARHGEF4 MAP7 SUGT1 TET1 KREMEN1 SPATA6L BACE2 NAPEPLD CNN3 BACH2 MOB3B FAM107B SLC47A2 MERTK TUBA1A TECPR2 NUDT9 CYRIA MIDEAS MOB1B PALM2AKAP2 MAP2 ATF3 SMARCA2 NEGR1 POR GARNL3 ZNF609 UBE2H GUCY1A1 SORBS1 ITGB4 L3MBTL4 SLC5A11 PCSK5 ST6GALNAC3 KHDRBS1 DYNC1I1 ALDH2 RGMB PRKCQ SPARC SOD1 PRKACB P3H2 PLP1 CIRBP HILPDA SMOC1 IL17RB TRPM3 ID4 ATP10B SHTN1 FXR1 FAM124A ENOX1 PAX6 NKAIN2 SIK2 ARHGAP22 ZNF248 CD22 DNAJC6 PTGES3 OGT ABI3BP ENTREP1 UCHL1 CNTNAP4 NCAM1 SLC7A5 RCOR3 RANBP2 FBXO32 NOP58 DNAJA4 SERHL2 CPAMD8 SESN3 IQCM ALDH1A1 IFRD1 CRY1 HSP90AA1 DNAH9 DEPTOR ATP13A4 APLNR SPTBN1 GPBP1 H3-3B GPM6B IL1RAPL1 KCNAB1 EFNA5 ST18 IGF1R DMD HSPH1 HS3ST5 ANK3 SMC5 HSPE1-MOB4 SAMD4A CARMIL1 DNAJB6 GFPT2 ARHGAP5 ACSS1 DDX60 NUDC FKBP4 GLDN OSBPL3 TMTC1 TET3 CHORDC1 ADM ZFYVE16 SLC44A1 VEGFA DLC1 SRPX2 SHROOM3 TSEN15 OGFRL1 MGAT4C CARS1 ATP1A2 ELAPOR2 PPID NAA11 SNX31 DCDC2 XPOT MATN2 CCND2 ST8SIA1 LPAR1 LSMEM1 PTPRD MAGI3 ROR1 MAP3K5 PRLR SLC25A18 ZNF292 SPAG17 FAS MON2 MKRN3 RASL12 UBE2D3 HSPD1 HHIP NR3C1 PLOD2 HACD2 ARHGEF10L NELL2 KIAA1958 MBP GOLGA8B MSN DDR2 SPATS2L PLEKHG4B DIPK1A MKNK2 FGFR1 GRIA4 CALN1 MBOAT7 DOCK10 YARS1 SORCS3 SLC24A2 TPM4 STON2 ASNS NR1D2 STIP1 DPH6 ARMC3 SIPA1L3 KIAA1217 CTNND2 YBX3 ANK2 ALDH7A1 FRY LRRC4C KIF1A C10orf90 WDR1 ELN DPF3 VCL BCO2 ETNK1 CPNE8 RBPMS HRH1 PALLD HGF FOXN2 RAPGEF1 ARRDC4 SPART ELMO1 NAALADL2 HSPA4 EVC2 KCNH8 LARGE1 IFIT3 ZMAT1 NEDD4 PHGDH BCO1 F3 BAIAP2 PLCG2 PAPPA STK40 NPAS2 ANKRD37 TPD52L1 PLEKHA7 MT1X PKIA HSPA1B GABARAPL1 USPL1 MACROD2 MAT2A DGKG HSPA1A KAT2B BMPR1B WDR20 SH3BGR NUDT4 DENND5B CYP39A1 FAM13C ARRB1 DYRK3 ANAPC16 SPON1 TSC22D2 FOLH1 HNRNPF OTUD7A BANP ME1 NEK6 CHST11 LIN7A TMEM144 YOD1 P4HA2 PRNP ZFAND2A PPP2R3A RASGRF2 FOXP2 FTL GPATCH8 PRKD1 RYK PDE1C RHEB ZNF98 MMD2 PPP1R16B CIT MX1 UNC5C SAMTOR NWD1 HSPA6 ADAM9 GPHRB SMAD1 TMEM123 EXPH5 PAPOLA CHD9 PLD1 MT-ND3 PHYHIPL SETBP1 SLC24A3 SLC22A15 JAM2 GRM3 CLIC4 NR4A3 NFAT5 CD38 DPYD SLC14A1 BAMBI EGF GGCX GNAS NPL GRIA1 ANKRD28 PLEKHA5 SLC24A4 EMID1 EYA4 ATP2C1 AK5 CACYBP ARSG MARK3 ACSBG1 RHOB EIF1 JDP2 APC2 SNTB1 ATG4C ANXA1 CA8 UST MMP16 FA2H MRPS6 MSI2 CFAP70 PDE1A CLDN12 STK39 UPP2 ZNF83 SOS1 SGK1 LDB3 LMO2 MAOB TF GOLIM4 CRYAB CCT6A TULP4 HIP1 BCAS1 AHSA1 P4HA1 TCP1 CTNNA3 TMEM132B NTN1 HSPA8 VCAN KANSL1L CNTNAP3B TRPC1 ETFA SRCIN1 ANGPTL4 KIRREL3 TPST1 MARK1 NOS1AP CTNNB1 MIDN HSPA9 SEM1 ETNPPL UBR2 CAMK2G PRDX1 SLC3A2 TPT1 MAST4 PLOD1 CLU SLC38A2 DNAH11 ENO4 SLC7A11 TSHZ1 PARD3 TNRC18 XPO1 TLN2 HERC4 LIMCH1 ZNF516 SQSTM1 OSBPL11 DNAAF9 PHLPP1 ATP6V0A1 PDK4 ZFYVE28 AKAP13 ZNF536 SIPA1L1 SDC2 TCTN1 BCAS2 DOK5 ADIPOR2 PRAG1 NALF1 ILDR2 NLK ATP8A1 NAA50 KSR2 NOVA1 PKD1 AGBL4 KCNT2 HOPX BCL6 CAMK2D HSP90AB1 FADS2 CD44 IL7 AP1S2 RYR3 RSRP1 NUCB1 SH3GL2 RDX WLS SSH2 ZHX2 PDZRN3 IFFO2 NRBP2 SLC38A1 RASD1 PSAT1 NFATC2 UBASH3B RNF169 CALM1 NALCN CNKSR2 NKAIN3 IL3RA GNG12 CRACD RNF216 DNAJC1 PGAP1 NQO1 SERPINE2 SLAIN1 IRS2 LIPA CFAP54 SOX2 POLR3H SETD5 NAMPT RANGAP1 EFCAB7 PGM2L1 UBB GLIS3 VRK2 ITM2C NEDD4L SLC4A4 ARID5B SALL3 PPM1H TTLL7 MCC GRID2 DSEL DCAKD IARS1 NR4A1 PLPP1 MAPT KITLG CDC14A CDH20 ZFAND3 RPGR GPC6 JUNB SLC8A1 TRA2B COPA SELENOW MTCH1 FAM13A NAV1 SDK2 AEBP1 PLCE1 HIF3A QTMAN SNED1 SERF2 BICRAL RAB39A ROBO2 NUP153 GRK5 RSAD2 MAFG CCDC7 KLHL32 SDK1 PDS5B AGFG2 IGFBP7 ZC2HC1A SVIL OGA SPTLC2 BAG3 MSRA DYRK1A LMTK1 SHROOM4 CERS6 PRMT3 DAAM1 RAPGEF5 TRIO PCNX2 KIF6 LRP4 IER5 C1orf198 CCT3 MYH9 DNAJA1 RASSF4 SERPINH1 GYS1 HMGCLL1 PPP1R15A TPCN1 LDLR LHX2 MEGF9 TRIM2 PIR SNX29 RABGAP1L ARMH1 HPCAL1 DAAM2 SGMS1 COL24A1 GPN1 AARS1 TSHZ3 STAT3 GRM7 HIBCH ALCAM TCEAL9 CACNA2D3 NKRF ZKSCAN1 MOG ARID5A SPATA6 SLC25A33 MORF4L2 C2orf72 ST6GAL2 HSPB1 OSBPL1A SESN2 GFAP ZNF106 NECAB1 ANKUB1 ZC3H12C CADPS2 C9orf72 C6orf118 VGLL4 SNX3 ASAP1 DNAJB2 PPP6R3 DDIT4 HIVEP2 PPP2CB DGKD NLGN1 LPGAT1 CABCOCO1 PLPP3 CLYBL

Column: JCMM-26-3183-s001.xlsx-OPC_DAPI_VaDadj_vs_NC-Gene
Caption: microglia; Macro, macrophage. All data are mean ± SEM. See also Figures S4 and **S5**  Tab S5  Click here for additional data file
Genes (326): SPATA6 TMEM144 USP54 GPBP1 C3orf70 RPL7 RPS24 HSPD1 SULF2 KLHL4 PTPRE HSP90AA1 CPNE8 HSPA6 XYLT1 CERCAM ZNF609 THADA ST13 NOP58 ABI1 PCMTD2 MT-ND2 MOBP PLEKHA7 PLOD1 DNAJB2 MYO7A ATP2B4 RPS23 ABHD3 SLC8A3 ST18 GPHRB ACTB PLCG2 NCOR2 SHISA9 MKNK2 DAAM2 MEIS1 FOS SUMF1 UBB NDFIP1 TPD52 CACNG5 CRACDL ZNF462 CYFIP2 PDZD2 RPS19 MT-ND3 RPS9 CAP2 AFAP1L2 FOXN2 DNAJB1 CMYA5 ST3GAL6 GRIN2A NAALADL2 LMO2 ZNF518A MTCL2 SLC4A10 DAPK1 ELMOD1 ZNF536 MVB12B HIP1 GRAMD1B COL4A5 CTNNA3 C12orf76 WNK3 IL17RB ATP2C1 NLGN4Y RPS16 DPYD RDH10 SCAF8 GLUL KIZ RPS29 EEF1A1 HNRNPU CUEDC1 KAT2A MBP DNAJA4 PRKD1 BAG3 LPAR1 VEGFA RPL18 SLC2A13 JARID2 LPGAT1 PHLPP1 SLC39A11 MT-ND4L CLK1 PLPP4 SHTN1 MX1 DEPTOR CCDC59 KALRN SLC38A2 GAP43 OSBPL1A HERC6 FAU SLC44A1 DGKB TMEM163 CAMK2G SESN3 PARP14 RPL29 PLEKHA5 MAP3K1 RPL28 SFPQ CNTNAP5 B2M RHOBTB3 LRP4 SUGT1 MAP2 HSP90AB1 ENPP2 TTLL7 SEL1L3 PLPPR5 NDE1 TVP23A ADIPOR2 KCNQ2 ZNF708 STIP1 CACNA1D MAPT DIS3L2 ABHD17B PLEKHG4B KLRD1 SGIP1 RPS18 SCD5 KCNJ3 ARHGAP24 RPLP2 PAPOLA CREM MTCH1 ADAM23 PKP4 CRISPLD2 CHORDC1 MT-ND1 ARID5B DPP10 UBR2 RPL37A JUN PSEN1 PEA15 MTSS1 SMARCA2 TANC1 RPL34 HSPA9 EIF1 ZNF431 ZFYVE28 MAP2K4 OOEP FOXO3 HIBCH SNX3 RPS13 HLA-A RPL35 SAMTOR CAMK2D MAGI3 DYNLL1 FXR1 CERS6 STEAP1B OSBPL3 BCAN RPL38 UBC RPL6 RAPGEF4 CPEB4 ATP1A2 SLC24A2 PGAP1 RPL3 LANCL1 TECPR2 RPL30 NPTX1 MATN2 HSPA4 TRAPPC9 RPL35A TCP1 RPL13 NRG3 PARD3B DNAJB6 EPN2 XPO1 RPL23A CDH19 GAPDH PROM1 COX7C ANKMY2 MROH9 GALNT10 MT-CO2 HLA-B MT-ATP6 SPRY4 HSPA1A CIT PMP2 HSPH1 SNX22 RPL7A SORBS1 RNF220 CACYBP AHSA1 RPL36 TMEM132C HUNK PHACTR4 RAB39A MT-CO3 HSPA1B APOO RPS8 RFX4 CNTNAP4 FRYL MID1 CCT4 ELMO1 SCN1A KANSL1 RPL32 PLOD3 DLGAP2 ARHGEF26 HSPE1-MOB4 SERPINH1 UBE2B PLCL1 RAD51B GNAS SCN2A FKBP4 ZNF652 RPS14 KIF13A UCHL1 MT-CYB KIF26B TPT1 WSB1 SLC22A15 PTGES3 FOXO1 TNC SLC6A1 RPL8 MXI1 SOS1 TRIO OTUD7A CPM RPL37 HSPA4L NEU4 MRPS6 NACA KIAA1328 SLCO1A2 ADAMTS6 MT-ND4 MT3 EVA1C ADCY8 DPH6 CCT3 CALM3 IFI6 HMGB1 AMZ1 PDE4DIP RPS3 SORCS1 RPS15 UTY HSPB1 NLK ENOX2 MEIS2 RPL19 FRMD4B UBA52 MIB1 UQCRB DNAJA1 GATAD2B HNRNPA2B1 RPLP1 NMNAT3

Column: JCMM-26-3183-s001.xlsx-Neu_DAPI_VaDadj_vs_NC-Gene
Caption: microglia; Macro, macrophage. All data are mean ± SEM. See also Figures S4 and **S5**  Tab S5  Click here for additional data file
Genes (22): PLEKHH1 PLP1 SLC39A11 PXK RNF220 MOBP POLR2F ST18 SGK3 MVB12B SYNJ2 TF CTNNA3 TMEM144 NLGN4Y C10orf90 DAAM2 COL4A5 CERCAM USP54 USP9Y ENPP2

Column: JCMM-26-3183-s001.xlsx-Mur_DAPI_VaDadj_vs_NC-Gene
Caption: microglia; Macro, macrophage. All data are mean ± SEM. See also Figures S4 and **S5**  Tab S5  Click here for additional data file
Genes (58): STIP1 IER5 LRP4 NAMPT P4HA1 CHORDC1 ADAM9 SNAP23 ZCCHC24 FKBP4 CLK1 DNAJB6 PGK1 HERPUD1 IRAK2 PTGES3 HSPD1 FKBP5 USP36 REL GPBP1 ELOVL5 DNAJA4 DNAJB1 RIPK2 PAPOLG VEGFA PARD3B BAG3 TRA2B SNX8 UBE2B PADI2 PLAUR MGAT1 RGS1 HSPA6 UBC ATP6V0A1 HIF1A PPP1CB BCAS2 SLC7A5 RNMT HSPA9 CD83 PDK3 CTNNB1 FMNL2 GNA13 RANBP2 ZNF331 TAGAP MFSD1 TTYH3 HSPH1 ATP13A3 HSPA4L

Column: JCMM-26-3183-s001.xlsx-Mic_DAPI_ERG_VaD_vs_NC-Gene
Caption: microglia; Macro, macrophage. All data are mean ± SEM. See also Figures S4 and **S5**  Tab S5  Click here for additional data file
Genes (580): CALCOCO2 PCED1B RIPK2 NUDT9 ZBTB1 HSP90AA1 HIVEP2 CCNH FTL PTPN1 ZFAND5 LINGO1 MEF2A GNA13 ELMO1 ATP2C1 MMRN1 HSPA9 TGFBR1 C1QB PTCHD4 IFI44 BTG2 HIF1A ARRB2 PLAT PIK3CD PAPOLG PCDH9 SEMA4D CTNNA3 SLC15A2 KLHL6 HSPE1-MOB4 KCNQ3 ABHD3 IQGAP2 TTLL7 HMOX1 SERPINB9 MX2 ATP6V0A1 KCNMB1 MFSD1 SYTL3 ATP6V1C1 CELF2 TGFA ADAM10 OPRM1 CPM ITGAL EDIL3 RHOQ NOS1AP NUCB1 SMURF1 TENM4 ZFAND2A ARAP1 ALPK1 SH3RF3 CLEC17A TBC1D8 LAMA2 EIF2AK2 ITGAV MX1 BAG3 ITPR1 SPIRE1 B3GNT5 HLA-DRA BCAS2 VASH1 CXCR4 SKIC8 CPED1 DUSP16 SIRPB2 PDE4B INPP4B PLPP1 USPL1 S100Z TCP1 RNF220 SMAP2 FCGBP TMEM65 TMEM243 NLRC5 ZDHHC21 CEMIP2 ZNF706 ABCC4 CD69 HSPA4L C11orf65 LGMN ARHGAP6 TACC1 CEBPD ERGIC1 HLA-A PSD3 FCGR2A PIK3CA ADAMTS17 NLGN4Y TPD52 HK2 DNAJA4 IKZF2 HSPD1 PARP8 ATP1B3 PAQR3 SNCA BACE2 PALD1 CX3CR1 ALOX15B RPL13 GPHRB CFLAR EDA RUNX3 GPR183 CAMK1D OTULIN HSPA1A TGFBR2 NEK10 DENND3 CERK C5AR1 UBB JAZF1 PIK3IP1 FOLR2 TANK HERC6 SNAP23 MAP3K8 MYO1F CYRIA NFAT5 ARHGAP22 TANC1 NOP58 SHMT1 ASAH1 CPAMD8 ENO4 H2BC18 PRDM1 ELOVL5 FOS ATP8B1 SHISAL2A PLCL1 PPP2R2B KHDRBS1 AZIN2 EPB41L3 ST6GALNAC3 ZNF331 TENT4B DIPK1A ANK2 NHSL1 POU2F2 CACNA1D EPSTI1 SAMHD1 MYO1E CC2D2B UST LYVE1 CD83 ADAMTS19 MRPS6 SMARCA1 MGAT5 MGAT1 KATNAL2 AFF4 GYPC GPM6B AHSA1 TNFRSF1B AOPEP KLHL24 SSBP2 TRIM22 CPVL TBL1X TRAF3 CARMIL1 MTSS1 USP36 CCDC7 CWF19L2 FGL2 RGL1 CCDC93 PDE4DIP INSYN2B LPCAT2 ZBTB16 ANKUB1 DPH6 LRP4 SNX9 DLEU7 ARHGEF3 HBP1 CTSB ARHGAP25 NCAM2 ADGRB3 MKNK1 PID1 CGAS ZFP36L1 REL PRKCA H2AC6 MAMDC2 RGS16 R3HDM2 SLC8A1 ANOS1 MSR1 DNAJB6 SP100 SP140 HNRNPA2B1 FSCN1 GRID2 B2M TLN2 RALGAPA2 HSPH1 EPS15 PTPN14 IL17RA CLK1 CA8 TENT5A IER5 TUT7 CASP1 PTGES3 PTPRN2 ESRRG MTHFD1L FAM13A PARP14 YTHDC1 DUSP10 ST18 RABGAP1L TRIM66 CTTNBP2 DPYD FILIP1L OGA MCU WDR26 TF PRKACB PPP1CB SPATS2L MECP2 CHD9 ARHGAP20 SRGAP1 SLC2A13 SDCBP FRMD5 MERTK FKBP5 DGKD RSAD2 NUFIP2 FER SQSTM1 GAB1 GPBP1 DYSF THRB MAGI2 RASAL2 DNAJB1 KCNQ5 CEACAM1 PDE3B MCTP1 SDK1 PER1 UBE2B ABHD12 RASGEF1C MRPL18 TRA2B CCDC50 TFRC CREG1 PIAS2 LCP1 RNF144B WDR70 SNX3 SEC14L1 MOB4 ATP5F1B MIB1 SLC2A5 FRRS1 HSP90AB1 DDX60L NFKB1 NIBAN1 PCNX2 APP BID B4GALT1 LPCAT1 IDH1 SIGLEC1 SGK1 IQCJ-SCHIP1 TG GPNMB TIAM1 CTSZ CTNNB1 PRKCH STIP1 SLC38A2 HP1BP3 SUGT1 UBC LRIG1 COPA CREBRF CERS6 TRIM5 TXNIP AKT3 F13A1 ANAPC16 VAPA MGLL THEMIS2 TUBA1B HSPA6 OXR1 ID2 PNRC1 SLC9A9 MKNK2 NCKAP5 SCLT1 MBOAT7 TOP1 NKRF NAA16 PTPRD IPCEF1 CCND3 SESN3 LPAR1 ZNF490 ELL2 NAV2 PLXND1 IFI44L ST13 FOSL2 TRIM26 HRH1 UBE2D3 MBNL2 VRK2 ATXN1 KLHL2 XAF1 HSPA8 AP2A2 SETD5 CSF3R MRC1 OAS1 PARVG DENND2B ENPP1 PARP9 MXD1 LITAF MTCH1 FUT8 XYLT1 METTL21A KLHL25 MB21D2 GPRIN3 HERPUD1 PDK3 PRNP BNIP3L NCF1 ZNF106 PAK1 PRDM11 SLC22A23 RALGPS2 ATG7 GNLY OGFRL1 NAIP ZHX2 ZMIZ1 CCNG2 TCEAL9 LMO2 HECTD2 TRERF1 RNF213 ENGASE SAMD9L SLC2A3 C3 LRRK2 DDX60 RAB20 INPP5F SLC7A7 BANP HERC4 STAT1 DNAJA1 FBXL14 NAA50 INO80D FTH1 CDH13 CECR2 SRGAP3 ANKMY1 SLC26A3 ZC3H12C VWA8 ATP13A3 PLAC8 RANBP3 UBASH3B ATP6V1B2 NUDC FNIP2 IRS2 SPATA6 FMN1 RAB11A SOD1 HNRNPU ST6GAL1 HSPA4 CARD11 JAK2 ALCAM PPID NRP1 STK17A TPT1 RNF150 FXR1 HSPA1B SERPINH1 PKDCC KIF16B ST3GAL1 PEAK1 ADGRG5 CIITA PDE4D AZIN1 HIBCH MORC3 TMEM144 SERPINE1 ARHGAP5 HLA-DQB1 GKAP1 HS3ST4 MCUB TMEM131L GATM RIGI CHORDC1 EML4 MSN SKI CREM UBXN2B SPTLC2 DEK UBE2D2 H2BC11 HNRNPA3 TTYH3 SMIM35 GPCPD1 TSHZ1 MORF4L2 KCNIP1 AHCTF1 RAB1A SCARB2 KIF26B TLE3 ARMH4 PDE8A HLA-DRB1 MAN1A1 GALNT10 RABEP1 RANGAP1 TMEM156 FKBP4 INPP5D ALPK3 SLC24A2 FYB1 PAPOLA XPO1 ROBO1 MGAT4A CTSH TNS3 CAPZB HERC5 CCT4 RUBCNL KANSL1L SYNDIG1 NAMPT IL1RAPL1 APBB1IP PSME4 SARAF KCNK13 ERICH1 UGCG CSGALNACT1 P4HA1 RBM47 ADGRG6 CACYBP FOXP2 CADM1 RTN1 CLIC2 ERC2 ATP8B4 ACER3 FAM168A STARD13 SHOC1 TSC22D3 HSPB1 CHST11 GNAS PLP1 PTPRG KIRREL3 ACSL1 BRWD3
